Paper: PMC12774704
Source: Rummagene, which extracts columns of genes from supplementary tables. Genes are given as human symbols even where the study used another organism, and not in the table's order.

Column: mmc2.xlsx-increase-phos-Unnamed_9
Genes (57): ADD1, AGFG1, AKAP5, AKAP8, BCAS1, BIN1, BTAF1, CCDC6, CNP, DCLK1, DCPH1, DIDO1, DKC1, DOCK9, EPS15, FGD6, GIT1, GRM3, GSTM1, GYS1, HELB, HMGA1, HRH1, ITPRID2, KIFAP3, LARP1, LMNA, MAP1A, MAP1B, MAP4, MAPK8IP3, MAPT, MATR3, MEPCE, MYO9B, NAV1, NCOA2, NF1, NFRKB, NPAS3, NUCKS1, PALM, PLEC, RALY, SEPTIN6, SOX2, SPECC1, SRRM1, SRRM2, SSBP3, STX7, SYN2, UBAP2, UBQLN2, ZC3H4, ZEB1, ZEB2

Column: mmc2.xlsx-decrease-phos-Protein
Genes (85): ACLY, AHCTF1, AP2B1, APC, ATP5ME, ATRX, BAG6, BAZ1B, BRCA1, CARF, CBX5, CCDC88A, CDK1, CDK7, CDR2L, COPA, CPSF7, CSN3, CWC15, CWC22, DCLK2, DDX21, DHX15, DKC1, DMAP1, DNMT1, DOCK7, ENAH, EPS15, FMNL2, GAB1, GAB2, GFPT2, GIPC1, GTF2I, H2AX, HM13, HMGN1, HNRNPC, HNRNPM, HSPB8, ITGAM, IWS1, JAM2, LMNB2, MTF1, NFIB, NMT2, NOLC1, NOP56, NPM1, NSD2, NUFIP2, PAK2, PDS5B, PHIP, PPP1R12A, PSIP1, PSMD2, PTPRD, RBP2, RPTOR, SASH1, SEPTIN6, SEPTIN7, SIK3, SNX33, SPG21, SRRM2, STUB1, STX6, SVIL, SYNE2, TIMM13, TOP2B, TRAF4, TRIM28, UBE4B, UBQLN2, UBTF, UHRF1, WDR20, WDR37, XRN1, ZMYM4

Column: mmc3.xlsx-UP-expression-Unnamed_2
Genes (29): ALDOA, ANXA2, BAG2, BCAS1, CAV1, CD9, CSRP1, ERO1A, GYS1, HK2, HMGA1, HPS5, LDHA, MAP1B, MED12, MT3, PDK1, PGAM1, PGK1, PGS1, PHYH, PROM1, PRPS2, PTN, SMOX, SPAG1, VAMP2, ZMIZ1, ZNG1A

Column: mmc4.xlsx-the_potential_substrate_protein-Table_S3_List_of_29_candidate_substrate_proteins_of_PP2Acα_in_the_primary_granule_neurons_related_to_Figure_5
Genes (29): AGFG1, BIN1, CCDC6, DIDO1, DKC1, EPS15, FGD6, GIT1, HMGA1, LARP1, LMNA, MAP1A, MAP1B, MAP4, MATR3, MEPCE, MYO9B, NAV1, NCOA2, NF1, PALM, PLEC, SRRM1, SRRM2, SSBP3, STX7, UBAP2, ZC3H4, ZEB1
